Paper: PMC10809234
Source: Rummagene, which extracts columns of genes from supplementary tables. Genes are given as human symbols even where the study used another organism, and not in the table's order.

Column: ao3c07296.nxml-Table_2-key_gene_targets_selected_for_molecular_docking
Genes (10): CD40, G6PD, HSP90AA1, NOS3, PLEK, PPARG, PXN, SELP, TP53, UBB

Column: ao3c07296_si_001.pdf-1-KCNK3_KCNK9
Genes (5): CYP4F2, HDAC6, HRH3, PRKCB, TUBB

Column: ao3c07296_si_001.pdf-6-EIF2S1
Genes (27): ABCE1, APOA4, APOC3, APOE, ATR, CCNB1, CD7, CD74, EIF3E, EIF4A1, FCER1G, FCGR2B, HLA-A, HLA-DQB1, HSPD1, HSPG2, IL2RG, MTREX, NCBP2, PSMC5, RAD23A, RPLP0, RPS19, RPS6, SELL, SPN, UBE3A

Column: ao3c07296_si_001.pdf-6-CDH1
Genes (26): C3, C4A, CCNE1, CD40, COL1A1, CTLA4, CYP3A4, G6PD, GNAQ, GRB2, LGALS3, NCOR2, NOS3, NUCLEOLIN, PAX6, PLEK, PPARG, PRKACB, PSMB1, PSMB2, PSME3, PXN, RHOC, SELP, SOD2, UBB

Column: ao3c07296_si_001.pdf-15-Protein
Genes (9): CD40, G6PD, HSP90AA1, NOS3, PLEK, PPARG, SELP, TP53, UBB
